Paper: PMC8560912 (part 3 of 5)
Source: Rummagene, which extracts columns of genes from supplementary tables. Genes are given as human symbols even where the study used another organism, and not in the table's order.

Column: 41467_2021_26502_MOESM7_ESM.xlsx-G-LAR_Del-GeneSymbol
Caption: frequent (95%mutated/CNA) and distributed among all subtypes, while activating PIK3CA and ERBB2 mutations were enriched5,6,2**4**  Supplementary Data 4
Genes (2215): CSNK1A1L, ELL3, HERC5, LRRC66, PCSK6, CHD2, RAD51B, DCAF5, C1QTNF9, CHRNA9, RASSF6, APBB2, PIGH, CCNA2, TBC1D7, UFSP2, SV2B, PDCD11, CDKL2, USP17L18, SEC11A, USP8, JKAMP, DHX29, C4orf36, QDPR, TRIML2, UGT2A3, CDC20B, ANKDD1A, AFP, SFXN2, NSA2, PLK4, GCNT3, SLC27A2, DNAJA4, THAP9, SIX1, NAP1L5, INTS6, GOLGA8F, ASB5, SLC10A6, HMX1, CENPK, HPGD, TM2D3, FAM227B, NMU, AMBN, DLL4, PPM1A, AFAP1L2, LIPC, PTEN, ACAT2, MAN2A2, CALHM2, DKK2, FGFR2, PSMA4, MTMR6, EMCN, PDE8B, SEC23IP, ACYP1, HSD17B13, PAPSS2, SMAD3, CABS1, CFI, IL16, SRP72, ELOVL7, ELOVL2, RPP40, TECRL, SPATA7, VPS33B, GPBP1, NUP54, BBIP1, ADAM29, RAB8B, LRIT3, TMEM229B, CEP128, MRPS30, NGB, ESM1, SMAD6, POLR2M, OCLN, WDR41, MLH3, MAST4, MNAT1, EDIL3, CXCL2, UGT2A2, UBE2D3, SERPINB6, FRMD5, PDLIM3, TPMT, IDE, HMG20A, TACC3, TBCA, N4BP2, KDM1B, SNCA, TJP1, HADH, FAT4, DNMBP, NRAP, CACUL1, LEO1, DEFA4, CLRN3, PTPN21, PLEKHS1, ATP10A, PCSK1, SGPP1, CCDC110, PPM1K, TUBB2A, MRPS27, PF4V1, SH3BP2, RFC3, TRPC4, GLCE, ZCCHC9, BTAF1, SMOC1, IQGAP2, MCUR1, PDS5A, MAP3K9, PAX2, PKM, SIPA1L1, ZBTB49, SV2C, SEC24D, KCNIP2, DTNBP1, HDDC3, SLC22A2, ZBED11, RBM25, SMR3A, HELQ, REST, TDO2, C10orf88, FAM161B, SMARCA5, SUCLA2, DEFB4A, TYRO3, GARIN2, USP17L11, POLR2B, SNX1, SCARB2, HIVEP1, RASGRF1, DENND4A, SYTL3, ADD1, LPAR6, LHFPL2, MYO5C, FAM25A, PIGB, DOCK1, PRAP1, PSTPIP1, GNB5, SACS, DEFB106B, TACR3, GCOM1, CLN8, PNLIPRP1, CLPX, HMX2, SNURF, TDRD3, STON2, SMARCAD1, CIB2, CPEB2, FOXC1, SLC4A4, CTBP2, TMEM62, PCDH10, RAB11FIP2, AP3B1, BHMT2, GABRA2, MRPS31, TLR1, TBC1D14, FAS, UNC13C, RPL34, ATP8A2, SIX4, CALHM3, H2AZ1, MRPS11, ATOH1, TM6SF1, HSPB3, MYO5A, ADTRP, FAM124A, BUB3, SKIC8, COQ6, BHMT, ANKRD22, INTU, DEFA6, ZNF518B, USP17L21, SEMA4G, NT5C2, ATAD1, FAM47E, PGM2, CKMT1A, ABHD17C, PDCL2, MSX1, MYO9A, FGA, DCLRE1A, ARIH1, TSPAN3, METTL14, SPRN, BMP3, SETDB2, SLC30A4, WDR76, RCCD1, FAM24B, SERINC5, AQR, LRIT1, MMRN2, CDX2, ADRA2A, SLC38A6, RIOK1, CCPG1, RBPJ, MPI, TEX36, ITM2B, SLC12A1, ACTR1A, SEC31A, FGF7, SCAPER, MPHOSPH8, MBLAC2, SH3TC1, ESD, VPS18, DGKH, TRIML1, EMC7, TMEM202, HTRA1, ZNF410, RTN1, C15orf61, PLCE1, KCNH5, MSMO1, NAA15, C4orf50, NOL7, ENC1, ALPK1, LNPEP, USP17L29, ZNF705B, RORA, HERC2, PRR20C, RGS7BP, TMEM63C, TUBGCP4, UGT2B28, SLC9B2, LRRC9, PTPN9, PAOX, DYNLT1, LRP2BP, COX18, PCGF5, N4BP2L1, SLC22A1, ITGA1, NUTM1, NUDT15, TRMT44, NBEA, NHLRC1, TMEM167A, EMB, SYT16, CARTPT, EXD2, ARHGEF10, SLC30A9, TUBGCP2, GLRX, USP17L28, PSEN1, ADAMTSL3, HEXB, TAF9, NPY5R, FNTB, HPGDS, USP17L5, ANGPT2, CDYL, SORD, LACTB, LIPA, IFT88, CRTC3, TRIM61, ANP32A, ZNF106, UBA6, FAM50B, CLN6, GOLGA6A, TMEM192, AP1AR, CFAP184, TMEM14B, IL2, DTHD1, GOLGA8A, USPL1, UBE2K, FAN1, MND1, NOA1, WHAMM, MEPE, CSK, LATS2, TRIM8, PRDM5, STARD9, CWF19L1, ZDHHC20, SMIM43, SH2D4B, CCR6, UGT2A1, KBTBD6, SPMIP2, COL25A1, TLR2, SLIT1, FGF5, NFXL1, PYGO1, OR4F15, STAMBPL1, UGDH, COMMD8, RHOJ, FBXL15, CYP11A1, GMPR, ADCK1, CCDC172, BLTP1, PF4, IL6ST, PAQR5, TMA16, RTF1, GHITM, OCA2, EGF, QKI, CDK7, LGI2, R3HCC1L, RB1, GCHFR, IRF2, PLAC8, ABCG2, CCDC122, STOX2, AGGF1, ECHS1, CBY2, TMC3, MMAA, PIK3R1, GJB2, IDH3A, LACC1, ZNF705G, DAPK2, BBS4, SLC25A15, DCAF16, POU5F2, IPO11, NEIL1, SNX18, CCKAR, UFM1, CXCL13, TMPRSS11B, MTHFS, FAM174B, CAB39L, CEP135, USP17L12, AGPAT5, TRMT10A, NRG3, C1QTNF7, AFAP1, SPZ1, RAD51, KDR, OPALIN, CYP26C1, DUSP5, NUDT6, DDX60, GLRX3, BPHL, THBS4, CAGE1, GBA3, RLBP1, FCF1, FAM81B, UBL3, CXCL5, RAB3C, MTX3, PLA2G4D, ZMYM2, PTCD2, ACTN1, MAPKBP1, MAX, EVC2, IL21, SLC2A9, BBS12, PELO, NPS, ACTC1, NRN1, ADIRF, NGRN, ZNF366, MTHFD2L, FAM114A1, SLC30A5, SPG11, RAB15, GSTO2, AFG2B, GDPGP1, YIPF7, SLC7A1, NEK3, ETNPPL, JAKMIP1, PDE4D, STRC, HAUS2, CHST14, PALS1, PPP1R3G, COX5A, EXOSC1, AASDH, PNLDC1, VASH1, PCDH8, MYZAP, PROX2, ADAMTS6, LARP1B, DMXL2, ENTPD7, POLK, SPMIP5, TMEM165, ASIC5, IFIT2, DHX32, MRPL46, PANK1, MORF4L1, TSHR, IGDCC4, ULK3, HOGA1, DEFA1B, COX15, RNASET2, MRFAP1L1, LOXL4, SFRP5, POMP, PRMT2IP, PLK2, C15orf40, TAPT1, WBP1L, DMGDH, DNAJC17, SSR1, ATOSA, NUFIP1, OLFM4, TLL2, METAP1, ELF1, ZCCHC4, CCNH, KLHL25, RHOBTB3, SPTB, FRMD1, MSH3, NUDT9, ARL11, TUBB2B, TMPRSS11D, AKAP11, PNMA1, RBM20, ZBTB1, CXCL11, PSPC1, TGFB3, NOX5, CDKN2AIP, HNRNPD, ADAMTS3, SLIT2, CLCN3, EIF2S1, KLF13, SGMS2, TADA2B, EDN1, TNPO1, MAP3K4, SYNM, AGPAT4, ZAR1, DSPP, RAB11A, MIPEP, LIMCH1, CHRNA3, C6orf118, RASGRF2, CENPC, CTXN2, PHF10, FAM53A, SPINT1, HYPK, CKMT2, SFXN4, PPWD1, NOP10, LARP7, PRR20E, EPGN, MTHFD1, MXD4, TP53BP1, GPATCH2L, CPE, ZNF609, PDLIM5, ITPRIP, CXCL3, MAB21L2, ERICH1, CCNA1, SPMAP2L, KIAA0825, TMED3, DCLK2, EXOC1, VSX2, CIB1, FRY, CISD2, ART3, RIOK2, CCNB2, SPATA4, MFSD8, TRMT5, LTBP2, AAGAB, TPM1, POLR3G, GSTZ1, GFRA1, PIK3AP1, GNRHR, FES, BLM, ONECUT1, FAM219B, CRTAC1, PLA2G4F, DEFB107A, PGRMC2, CCNJ, NLN, SEMA4B, LYAR, ANKRD31, RAP1GDS1, ZNF280D, FSTL5, DRD5, ANAPC4, ABCD4, FRAT1, CFAP96, NOAZFP, ATRNL1, GABRG3, BDH2, MMS19, GC, HDC, CAST, ABCE1, ARL15, TIGD2, SH3PXD2A, USO1, DCUN1D4, CDK8, PROM1, GPHB5, CPLX3, GOLGA8O, NCAPG, ARL9, GOLGA8M, FNDC3A, SLTM, IFIT1B, NPY1R, CPB2, ATG10, FBXL22, POLL, ALB, PRLHR, MFAP3L, SREK1IP1, TNIP2, DMP1, PKD2L1, TGM5, XPO4, STK32C, TPTE2, GPX2, BTF3, PIERCE2, SEC24B, AFF1, CDADC1, SRP14, PLCB2, B2M, C14orf39, SNX22, TICRR, CCSER1, PABPC3, CUTC, PITX2, FGFR3, DHX15, CERT1, AREG, HPSE2, TSC22D1, ABHD2, DNTT, FAM193A, PRR20B, CSN3, VEGFC, DMBT1, SLC8A3, CAMK2D, TET2, FHIP2A, FAM217A, RBM46, COG6, ADAM21, MAN2C1, NAAA, ARSB, WWC2, PRDM8, GYPB, PAK6, RCHY1, MGARP, HPS1, BTRC, SCFD2, CPEB1, CWC27, TTC9, HMGCR, USP12, SLC10A4, SREK1, HMGB2, SCRG1, ZFYVE26, CCNDBP1, AIMP1, MAEA, SMOC2, KIF11, KLLN, ERLIN1, DUT, GFOD1, FOXO1, HSPH1, TRIP4, RCBTB2, TENM3, FAM13A, HELT, SLC28A1, ADD3, GK2, FGG, DEFB107B, RFC1, FAM8A1, EBF3, THAP6, CCNO, SORCS1, SMC3, MAN2B2, DEFA5, S100Z, ATP6V1D, IQCH, NAA11, RNF150, SLC22A3, OSTC, FNDC1, ZFYVE19, ZBTB25, TLX1, PABPC4L, ACTBL2, VRTN, GABRA5, NDUFB8, ISLR, RPS27L, GOT1, ENTREP2, EIF2B2, IGDCC3, CCNG2, SRSF5, S100P, C4orf51, OCIAD1, SHC4, PLA2G4B, PRDX3, ACADSB, SLC16A12, GRID1, ADAM12, ISCA2, CXCL10, KIF25, LRPAP1, ENTPD1, SFRP2, PNLIPRP2, GSX2, WDR93, SULT1E1, ARB2A, IBSP, FANK1, UBE2Q2, CNGA1, UBTD1, ERAP2, FOXD1, SUFU, GOLGA8R, APBA2, LDB3, PDX1, ELF2, BATF, ISM2, HHIP, IL31RA, STOML3, TMEM128, SHISA3, CALHM1, CHD1, ZFYVE28, SMIM13, BST1, FOXB1, EXOC6, FOXF2, TMEM33, CNNM2, INPP5A, GPR135, DUOXA2, SMAD1, LYRM4, BLNK, ARMS2, MGA, BNC1, ARHGEF38, TFAP2A, CEP44, ALDH18A1, ACOT6, ENAM, RPS6KL1, DNAL1, SERTM1, CUEDC2, CEP55, DLST, RGR, KL, GTF2F2, EXOSC9, DLEU7, RASGEF1B, NTRK3, TRAM1L1, PLEKHO2, TMEM144, HCN1, AVPI1, ARFIP1, RPP30, VENTX, CHRM5, DEFB104A, BTBD16, IDH2, FRG2B, SHROOM3, GALNTL6, ANXA5, AKAP13, SMIM20, SPATA9, GCNT2, UNC45A, ANXA3, SHF, HCN4, SNAPC5, KGD4, YLPM1, FHIP1A, GPX8, ZNF774, ATE1, EPHA5, DAPP1, TRIM23, CYP1A2, NEO1, EML5, PARM1, CKAP2, MGMT, GTF3A, LRIT2, QRFPR, HELLS, C4orf17, CERS3, CILP, SPESP1, PPID, TLR6, FAM216B, LGI1, NR2E3, COX7C, LY86, MICU2, PTPRE, CYP2C9, ZFP36L1, NMB, PAICS, CBR4, ESR2, AHSA1, NDNF, FAM90A26, PPA2, ATXN1, MED4, USP17L30, BOD1L1, TLL1, TRPC3, UTP3, ANKRD2, SCAMP5, GABRA4, FANCI, AVEN, TSLIG3B, SPOCK3, TIGD4, ANKDD1B, HAND2, MTMR10, EXD1, KIF23, TRAPPC13, RGCC, WDR27, CHIC2, CASP3, SGTB, TCF12, RNLS, CDHR1, PGAM1, SLC25A31, CKMT1B, TBCK, PPP1R3C, MYLK4, C10orf62, SYCE1, VWA2, PDE10A, CLNK, PAPLN, FAT1, FGF9, PARP6, HAPLN3, FDCSP, ADAM8, RASA1, ERAP1, RBP4, NRG4, RHOH, IFIT1, USP17L20, LRRC28, CCDC175, NEDD9, POLG, STOML1, CRYL1, KPNA3, CENPE, OTUD4, HYKK, ANKRA2, ZNF710, DLGAP2, DEFB105B, NEIL3, LNX1, FST, GRXCR1, MYLIP, PIGY, DACT2, LRRC63, UCP1, RPS23, SKA3, HECTD2, ASPNAT, MEX3B, IFIT5, VPS13C, TMEM174, FRAT2, TBP, RNF180, SLC9B1, CYSLTR2, ANXA10, MESP2, EMX2, ADH1B, LIPK, SOHLH2, ZMYM5, PNLIPRP3, BRCA2, GRK4, HGFAC, CRHBP, GPRIN3, LIPN, USP17L15, LCTL, ARHGAP11B, SH3RF1, SMNDC1, DEFB103B, BDP1, MLNR, PSD, RAB33B, IL17D, PLA2G4E, SIN3A, AGBL1, ANKRD17, HMGB1, TMOD2, OPN4, SIAH3, LYSMD4, IRF2BPL, GJD2, LYSMD3, BLOC1S2, ZNF770, VWA8, SLC51B, ADH6, SRD5A3, KATNBL1, KBTBD11, EDC3, ESRRB, MYEF2, PRSS12, AS3MT, RANBP9, PGCKA1, RUFY3, NDST4, FOXQ1, FGB, TIPIN, CSMD1, TLR3, OR4F6, MESP1, UROS, SYNJ2, UACA, ABLIM2, PGF, LIX1, ACSBG1, RPAP1, SLC24A1, SPINK2, SLC7A11, EREG, SCG5, ADAMTS17, L3HYPDH, WDR1, SERPINB9, CGNL1, PSMB1, CLDN22, PTGR2, GOLGA7B, USP17L23, NICOL1, MTUS2, NFKB2, CD83, ZAR1L, CCDC70, MAML3, BAHD1, WDFY3, FAM81A, HOMER2, NDST3, CRACD, MAP2K5, USP17L19, ADH7, FBXO22, PDCD7, NSUN7, RNF212, ZFYVE1, CYP26A1, TXK, LPCAT4, PAQR3, ST8SIA2, CDAN1, TBC1D21, SNRPN, CSNK1G1, SLAIN2, UTF1, TTC23, TEX26, NPAP1, HIF1AN, FGF8, RPS17, SYCP2L, KNSTRN, PAK1IP1, C6orf120, PRSS48, FGFBP1, INTS12, ADPGK, URAD, MCIDAS, SERF1A, ADAM20, LRCH1, HIF1A, PYROXD2, C2CD4B, SLC38A9, PPARGC1A, TIPE3, MMP21, SLC39A8, TMEM161B, UGT2B4, ALG5, ACSL1, RNF182, TMEM170B, SNAP23, FREM3, LIPM, HAPLN1, NEDD4, POU4F2, SPARCL1, CHRFAM7A, HTR1A, CUZD1, SKIC3, PRTG, RREB1, INA, PPEF2, POLR1D, ODAM, HABP2, MAP2K1, ADH4, OAT, LARP6, ANKRD37, DCAF4L1, RPL4, CCNI, MORN4, DPCD, VPS39, GMDS, LIN54, MAB21L1, KIT, KIF7, SUPT20H, RFESD, TDRD1, DIAPH3, FOXI2, GOLGA8G, GOLM2, CHRNA5, SNW1, SNX25, SUGT1, STMND1, FMN1, GPR150, ETFDH, COG3, WDR89, WFS1, CXCL9, COMMD4, TMEM181, UGT2B7, COPS2, FAM151B, TACC2, PKD2, SMN1, TGM7, FLT3, UBR1, MRPL43, FHDC1, RPL9, TMPRSS11A, SYNPO2, ITPKA, GABRG1, SFT2D1, THBS2, ANKRD34C, ENO4, ABLIM1, HSPA2, ELOVL3, C6orf52, SPRY1, GPR65, RPUSD2, LSM6, DYNLT2, FAM169A, RNF17, GPM6A, CDIN1, NPM3, TTLL5, NSMCE4A, MTG1, TRIM69, LIN52, SPRYD7, GBF1, CPZ, TEC, MAP1A, RDH12, LCOR, PXDC1, MIDEAS, ACOX3, F13A1, MOCS2, LRRC27, HAUS3, ARNT2, CLK3, ERCC8, MTFMT, TNFSF11, ZC2HC1C, THBS1, NHLRC2, DPF3, VTI1A, ZDHHC22, PPIP5K1, CCSER2, CNOT6L, ADRB1, CHST15, C1QTNF9B, IMP3, SLC34A2, ZNF518A, CWH43, SULT1B1, ATP10D, RBM47, WDR17, CORIN, ZSCAN2, WTAP, CMYA5, ADRA2C, FCHO2, DDX4, NEK1, SPATS1, IREB2, FGF2, IGFBP7, ALOX5AP, SEC31B, ACSL5, RNF6, LHPP, TMCO5A, AEN, GOLGA6D, COXFA4L3, ZFAND6, KCTD8, UNC5C, BTBD1, DCLK1, WDR11, USP17L13, RHCG, LIPJ, GALC, IKZF5, THSD4, WASF3, USP17L17, STATH, HSPA4L, TCF7L2, LRRC70, SORCS2, GTF2A2, SPTBN5, C10orf120, FSD2, SLC12A6, IVD, FBXL5, TMPRSS11F, STK32B, FRYL, CELF6, SCOC, ISL2, RPS6KA2, RMDN3, RNASEH2B, MAP9, MNS1, SLC75A1, SFXN3, ADAMTS7, GSTO1, UGT2B11, NAA16, ERH, GSTCD, KIAA0232, WDFY2, KCNRG, SPATA18, AP3B2, ANKRD63, PRR20A, SORBS2, EZR, COPS4, CLOCK, ARHGAP24, STARD5, DCHS2, KBTBD13, UBAP1L, PLRG1, NELFA, ADH5, GJA3, TM9SF3, HHEX, ADH1A, NR2F2, SNCG, BCL2A1, CC2D2A, CORO2B, CENPH, ARHGAP10, C4orf46, MEF2A, SCAMP1, SLC25A30, KCNK10, ZC3H13, PDE8A, TRIM2, DOK7, STPG2, SMN2, SGCG, TBC1D1, IQGAP1, ITGA2, ZNF511, KIF2A, GZMK, DEFA1, NUMB, MFAP1, PI4K2B, AP3S2, POC5, TSPAN5, TRPM7, SERF1B, ATP8B4, GABRB3, ARAP2, GYPA, NIPAL1, NEUROG2, NPFFR2, CIMAP1C, DIS3L, TMED10, MKI67, KNDC1, RPP25, TECTB, CDS1, UTP14C, GCM2, USP3, ENPP6, GUF1, MAPDA, MTRF1, RBPMS2, CXCL1, MEGF11, PRP4K, FABP2, SCAMP2, PPRC1, DNAJC15, SLC10A1, SLK, GFM2, ALPK3, GOLGA8B, KLHL5, JARID2, MYO1E, PHGR1, CTSH, SIRT5, DUOXA1, BEND4, ENPEP, MANBA, FAM174A, ANGEL1, ZC3H14, BLOC1S6, ANKRD50, MAP3K1, TMPRSS11E, USP38, INPP5F, FUT8, GPR176, FAM120B, GPR12, BLOC1S5, PIF1, HNRNPA1L2, TEX9, RNF111, MRPL1, HERC1, RGS12, PACRG, FFAR4, ZFYVE16, PITX3, GALNT7, UCHL1, GOLGA8T, GANC, LEF1, SORBS1, MCTP2, F2R, LAP3, ZFP42, PCGF6, FBXW4, CYP4V2, FEM1B, UNC93A, EHD4, UBE3A, LRRC49, FAM149A, MIER3, ACOT2, TBC1D12, RCBTB1, AKAP5, CHURC1, RSL24D1, MOB1B, ZWILCH, COQ2, POMT2, MAK, FOXN3, SSBP2, TMEM129, CLRN2, BBS7, PLEK2, UBL7, ALKBH1, TNKS2, USP46, DEFB103A, SPCS3, LRAT, NOXRED1, USP17L10, TBC1D19, TXNDC5, VTI1B, ACOT4, HTN1, GTF2H2C, GATM, SPTLC2, DDIT4L, STAP1, STRA6, TMOD3, HMX3, RAB28, SPAG11A, AFG2A, PLIN1, ANPEP, NDUFAF1, SGCB, ISL1, CYP2E1, GRID2, RGS10, ARG2, GPR26, DHRS12, C10orf90, WNT8B, GOLGA6L4, XKR5, NUP153, ALDH1A3, SAMD15, PPP1R14D, GSX1, MRPL18, USP17L26, LYSMD2, PPP2R2D, NHLRC3, CEP152, WBP4, SEMA7A, GLRB, MCMBP, FUOM, ANAPC10, LRRK1, LCORL, UTP15, EPB42, CEP43, PTTG2, MXI1, SLC25A4, KAZALD1, CCDC169, CRABP1, NUSAP1, IGF2R, CCNB1, G3BP2, DCTD, CYP1A1, INPP4B, TLE3, HSD17B11, SPAG11B, BCCIP, DIMT1, STARD13, FAM204A, AADAT, SNAPC1, LMAN1L, ANKRD1, ACOT1, CTDSPL2, BTC, ANXA2, PPIB, ALDH1A2, MRFAP1, ADAM10, MEDAG, SLC28A2, BMF, KLKB1, RXFP1, RSPH3, SERAC1, SLC22A23, PEAK1, CD180, NDUFC1, ACTA2, GTF2H2, WDR73, PLA2G12A, KBTBD7, CRMP1, EBPL, CCDC33, CSN2, MYOZ2, VAX1, GZMA, VIPAS39, LAMTOR3, SPP1, MINPP1, PPP2R2C, XRCC4, ANKRD34B, EVC, GPAM, C10orf95, UGT2B10, DET1, ZSCAN29, LNX2, GLRA3, CCDC158, MED6, GTF2H5, FGFBP3, HOPX, HSPA12A, NPY2R, CPN1, FSIP1, PDHA2, STX18, CTSO, TCP1, SH3D19, NUTM2A, ARSK, CDC50B, MMRN1, HEATR4, RPLP1, NUTM2D, PRR18, PPP3CA, TMEM14C, TMEM171, XPNPEP1, FOS, SPG21, MINAR1, GALNT16, ARHGAP11A, ZNF827, TMED8, EIF3A, AMTN, BLOC1S4, ALG11, NPC2, ARRDC4, CYP2C8, PCDH17, ISLR2, FREM2, SCLT1, GABRB1, TMEM87A, COX16, LBX1, DUOX1, PCDH18, RCN2, TRAPPC11, PML, EID1, CETN3, PYURF, DPP8, SOD3, THAP10, COL17A1, ATP7B, RYR3, PHACTR1, WDR72, MYOF, RASGRP1, RPS3A, DDX60L, CD38, PPBP, GOLGA8Q, SEL1L3, DIO2, PPAT, PDS5B, DCK, CLGN, MAPK6, PACRGL, FIP1L1, TNFRSF19, SKOR1, KCNIP4, ZDHHC6, GOLGA8J, EIF3J, GASK1B, CALY, UVSSA, PDCD4, PNLIP, CC2D2B, THSD1, CYP2C19, TAF5, BMPR1B, LTK, ANK2, SIX6, F11, LOXL1, ITGA11, CXCL6, MTIF3, FAM53B, CTBP1, SNX33, SLCO3A1, RPL21, MCCC2, SOD2, MSANTD1, RHOV, KLHL8, SYNJ2BP, IL15, SMIM15, SLC25A28, NOP14, DEPDC1B, MCTP1, SHISA2, HS3ST1, TMEM184C, NFKB1, PDE6C, MYOM2, USP17L27, DENND10, PRR20D, EXOSC8, CD276, DPH6, PDZD7, FURIN, MTTP, NAIP, TLN2, ARRDC3, MEF2C, TMEM242, VCAN, TTLL2, RGMB, DLL1, MAP1B, PI4K2A, CA12, CHSY1, SMAD9, POSTN, GALK2, BRCA1, ENOX1, LRRC57, AMER2, ZBED3, PPCDC, GAB1, RDH11, CCDC125, HERC3, ATP8A1, DEFB105A, AFM, LRBA, F2RL1, JMJD7, FAM24A, GTF2A1, ADAD1, ZSWIM6, DCAF4, SH3GL3, PLG, KLHL2, MAPK10, CPEB3, TTC29, ANTXR2, SENP8, DPYSL4, MED28, TULP4, RGMA, SNRNP48, MUC7, DACT1, MCPH1, RAB27A, TCERG1L, KLB, CYP2C18, CHUK, LDB1, RFXAP, HTN3, NOLC1, TKTL2, SAP18, PARP4, SH2D7, RGS6, PGPEP1L, PGBD4, USP17L25, GREM1, RIPK1, BNIP2, SPON2, OTOP1, HNRNPDL, RNF4, GLDN, NEK5, ZNF592, GNPDA2, RFX7, RWDD4, PAN3, FLVCR2, TCTN3, ARLN, PTPN13, ETFA, MEIS2, TTC8, GOLGA6C, SERPINE3, MRPS18C, DEFB104B, CATSPER2, PATL2, USP17L24, NAF1, SCG3, GPR15LG, ARID3B, PLEKHH1, SPATA13, JMY, CCDC149, HOMER1, POLN, SETD7, AGA, PSMG4, ATP12A, PDZD8, DAAM1, HTRA3, CAP2, SEMA6D, GOLGA8K, RASL11A, GRSF1, TRUB1, SERINC4, PDE5A, GRPEL1, OAZ2, GOLGA8N, KIF13A, FAM184B, SLBP, EPSTI1, PDGFC, NDUFAF2, CASP7, KCTD4, CPAP, SLC24A5, PDGFRA, HTT, SLC39A9, ARL3, BNIP3, PLEKHA1, DHFR, TRIM60, SMIM2, GOLGA6B, TPT1, GPHN, GLUD1, TRPM1, MFGE8, TTBK2, FARS2, ACAN, PROSER1, CYP2U1, SYNE2, GABPB1, FNIP2, BCL2L10, ELMOD2, HTR7, TMEM156, C4orf33, SNUPN, ARPP19, IFIT3, TIAL1, OTP, PARP16, RAD17, HTR2A, EIF2AK4, RELL1, PPP2R5E, C15orf62, AP4E1, SETD9, ARHGEF28, STIM2, ARID1B, ANKRD55, SEL1L, PPP1R36, BAG3, C2CD4A, HIGD2B, SLC35B3, SPPL2A, SERF2, FGFBP2, ARSJ, FBN1, FRAS1, TIFA, ELOVL6, RASL12, CHP1, MAD2L1, SCD5, USP50, BMPR1A, PRC1, CH25H, ARHGAP19, ZRANB1, LDB2, HEXA, SYNDIG1L, GCNT4, LINGO1, CHAC1, OTUD7A, SDAD1, YTHDC1, PWWP2B, CHRNB4, KCNK18, PAPSS1, TMEM150C, DEFB106A, TLR10, KATNAL1, ENOPH1, LZTS2, PLEKHG3, TNIP3, PRKG2, NPTN, UGT8, SLC18A2, SNRPA1, PHF11, SORCS3, DEFB1, HERC6, DTWD1, PARP8, NDUFS4, PDCD2, PLEKHD1, SERP2, N4BP2L2, JAKMIP3, FBXW7, MPC1, FAH, NANOS1, MTNR1A, SFR1, NRXN3, RBM24, ABCC2, GOLGA8H, FLRT2, NR3C2, DSP, TBC1D2B, GYPE, SERPINB1, USP17L22, PSAPL1, DEFA3, PRKCH, ACOT12, DEFB4B, CYTL1, FLT1, MARVELD2, PCDH7, PCDH20, RXFP2, EIF4E, PALLD, SMR3B, GAR1, CYP19A1, CLDN24, F2RL2, TRIM13, DUOX2, PHOX2B, BMP2K, SPRED1, CXXC4, GPR78, GRK5, ZDHHC14, ENTPD5, COX7B2, LPA, CPXM2, SLC35G1, TMEM154, EDNRA, USP53, NEK9, PDIA3, LCP1, SHOC2, LDHAL6B, HPSE, EEF1E1, SMIM14, JDP2, DISP2, AQP9, SLIRP, LIAS, ASB7, ISG20, CYP17A1, KIF20B, LETM1, HPS6, UGT2B17, WRNIP1, SCD, SLC46A3, CHRNA7, APH1B, SEPSECS, IGF1R, TAGAP, AREL1, ING2, CNNM1, SAP30, OCIAD2, CASP6, MAS1, PIAS1, CSN1S1, TARS3, MGST2, SNX9, RASL11B, CALML4, NSG1, EMC4, BUB1B, GIMD1, GRIA2, DHRS7, CSPG4, LIPF, IFT43, DNAJB14, SECISBP2L, ELL2, GPR31, NPNT, NOC3L, PSTK, FRA10AC1, PDLIM1, LCMT2, ALDH6A1, ECI2, INO80, KLF3, WDR19, BANK1, GJB6, NQO2, RRH, VPS36, PEX11A, RAPGEF2, RRP12, DEK, UGT2B15, TBC1D9, SLC10A7, SOWAHB, FBXO8, MARVELD1, CAPN3, ADH1C, NR2F1, ZFYVE27, RNF175, OIP5, BMP6, GAPT, ZDHHC16

Column: 41467_2021_26502_MOESM7_ESM.xlsx-H-M_Amp-GeneSymbol
Caption: frequent (95%mutated/CNA) and distributed among all subtypes, while activating PIK3CA and ERBB2 mutations were enriched5,6,2**4**  Supplementary Data 4
Genes (1386): C6orf62, CELF3, ID4, LPAR5, ATP11A, CLNS1A, LRTM3, TNFSF10, IQGAP1, HTRA4, PEX39, DHX16, S100A3, GHSR, ASB13, CDC16, RPRD2, MRPS10, SANBR, NOL10, RAB44, OMP, DET1, HRNR, RNF182, SFTA2, MESP2, IRX1, CCT5, MCTP2, ADTRP, MRPL9, CLDN11, H3C11, CERS3, KCNA1, PPP1R11, LYRM4, WNT5B, TMEM151B, TULP3, RSF1, PRPSAP1, TPM3, TRIP13, TAPBPL, BYSL, KPRP, CD300E, LRRK1, KCTD2, GOLGA6D, PRCD, GPX6, H4C13, OR4F15, ANKRD33B, PEAK1, SNX33, TM6SF1, CCDC152, WBP2, SNAPIN, H4C1, CDSN, UPF3A, CNPY3, ALG8, RAB37, TOMM6, GOLPH3, DNAI2, C7, GPC5, MAN2C1, CLYBL, ADAMTS7, DCDC2, NNT, H1-3, NFYA, PSMA4, OXGR1, DMRT1, TSEN54, FRMD4A, METTL21C, SEMA4B, RPP21, ADD2, SOX11, BLOC1S5, FOXM1, NADK2, ANKRD66, CAGE1, PRKCI, RPS18, RNF8, FRS3, CD300LB, CTNND2, ATP4B, GMDS, SCAMP5, LYSMD1, ZNF774, SSR1, SLC39A11, HSP90AB1, C1RL, AKR1C3, PNO1, NDFIP2, MYO10, FKBP5, NDUFB5, CHSY1, TIPE2, USP6NL, PIANP, PGPEP1L, IL15RA, LPCAT3, ARHGEF7, VPS33B, SPRR1A, NFU1, CDH18, ADAMTSL3, MYB, PELI1, S100A16, TUFT1, ERCC5, CPSF3, GNMT, H4C2, HIVEP1, H2BC15, ANPEP, TEX29, IP6K3, PRKCQ, LINGO1, SMCP, MAK, B3GALT4, SEMA5A, SIN3A, USH1G, CHRNA5, CDC5L, CCDC167, HCN1, TREM1, MYO7A, GHR, PGLYRP4, CTSK, BNIP5, RPL7L1, H2AC13, WDR37, ADIPOR2, MFSD11, KIF7, C6orf136, NDUFS6, CIMIP5, SLCO3A1, DAAM2, SV2B, E2F3, PITPNC1, ARGLU1, PEX5, ADAM18, SLC1A4, LRFN2, KCNA6, PITRM1, H2AC14, ZSCAN9, RANBP9, GTPBP4, BAK1, HMGCS1, PCYOX1, MAS1L, H4C6, RNF113B, POU5F1, FGF14, ZNF622, RHBDF2, KIDINS220, FBXO4, SLC35B2, NHLRC1, CAPN11, FBXL7, FGF10, RANBP3L, FDXR, CIB1, IDI2, TFDP1, AHI1, SPRY2, GGACT, CCHCR1, PHYH, DCT, MGAT5B, MRPL36, KCNMB2, GMPR, PRICKLE4, LINGO4, H3C1, GLIS3, ANTXR1, TGDS, H3C12, TMOD4, S100A2, HID1, PACSIN1, ACSM4, ARHGAP25, S100A14, ZNF384, SPSB2, SPRR1B, NRSN1, AARS2, PRDM9, NRM, TNFRSF21, HMG20A, S100A13, DDR1, ZNF687, H3C2, LRRC28, OPTN, DNPH1, ETAA1, ALDH8A1, LCE5A, NUP153, TMEM17, ABCA9, ABCA5, BRD2, DZIP1, TARS3, MAN2A2, MYT1L, PXT1, RECQL5, SLC10A2, C17orf58, MBOAT2, LRRC34, TDP2, LELP1, SV2A, RBM17, PHC3, METTL23, AMZ2, UCMA, TMEM14B, UGT3A2, CDC123, ECI2, IMP3, TMED3, H4C8, IDO1, CDH6, TUBB2A, ABCC4, PRLR, LCE2D, NQO2, ZSCAN2, LCE1E, FGFR2, ZBTB9, CDKN1A, CDK3, GMNN, TBC1D21, DRC5, THEM4, UNC45A, ING4, PSMG4, TPMT, ST8SIA2, GPR183, DDX1, HFE, TDRD6, H2BC11, MAPK13, CDKAL1, RBM24, CDCA3, CYGB, MAPK14, ABHD17C, ZNF311, C1orf56, MUC22, ADAM17, CAPSL, MXRA7, LCE2A, MTCH1, LCE2C, ZSCAN31, PRMT8, ZKSCAN3, NHERF1, SKP2, LPIN1, KLF11, TFEB, RAD1, OR2B3, UBE2QL1, GNB3, UBAP2L, SPDEF, ABCC10, SYNM, LIFR, TBL1XR1, EDC3, CHRNB4, KCTD14, IRX2, ABHD2, SLC22A7, TSPAN9, SEC61A2, POM121L2, RGMA, ENPP4, PSTPIP1, NEIL1, RIMOC1, MDH1, SLC6A19, SSTR2, MOCS1, CSPG4, TEX30, S100A12, TTC23, SEC22B, LCE1D, GTPBP2, SPACA7, SPRED2, IDI1, CD83, CCND3, CD300LF, LCE3C, DNAJA4, NCR2, TMTC4, SYCP2L, LCE3D, LRRC23, KDM1B, IGF1R, SAP30BP, SRPK1, BPHL, ARNT2, FAM50B, APOBEC2, ELOVL2, TCF19, CD163, NCAPD2, PRKAA1, SMARCA2, PPP1R10, TRIM47, CYP11A1, SLC17A2, LLGL2, ACSBG1, NMB, LRATD1, MRPL46, TRAPPC12, GRTP1, ZNF322, SKIC8, F10, H4C9, SLC6A18, BTN1A1, GTF2H4, ACOX1, GCNT2, RAD52, MRPL38, NOP2, OR5V1, HDGFL1, S100A1, CDH12, SUPT3H, OR2H1, SPRR2B, UPF2, ISLR, GPR160, RPS7, ASAP2, ALDH1A3, ALLC, SFMBT2, DLK2, LAG3, BTN3A1, H2BC13, UBD, ANKH, SPRR3, ENPP5, F13A1, ZACN, SLC38A12, TRIM10, KIF13A, PTGER4, AKR1C2, IDH2, GPR162, ECT2, CHTOP, ILF2, CTSS, SERTAD2, HMGCS2, SOX1, CUL7, UBAC2, KPLCE, PPARD, CARS2, USP49, ACOT13, GALNT8, UBL7, C15orf40, TCHHL1, LOXL1, JMJD6, AKAP3, HSD3B2, RHCG, SOX4, ODC1, ISLR2, PTK7, MCF2L, TMEM170B, VAMP1, ZIC2, SNRNP48, HOMER2, KLHDC3, ZBTB22, ZBTB35, E2F6, MTHFS, DIP2C, DSP, H2AC12, RIIAD1, UNK, TMEM212, ST6GALNAC1, CRIP3, CYS1, VLDLR, RPS17, UGT3A1, RASGRF1, H2AC20, MYLK4, TCP11, FAM161A, TTYH2, BTN2A1, WDR73, CLDN10, CUTA, SDK2, SPEF2, PLIN1, ANKRD34C, DEMA1, GPLD1, NPR1, BPTF, WDR70, COG1, SPRR4, RAB13, H1-6, TGFA, SLC17A3, PRP4K, TRIM15, IL16, CHD4, TERT, OR2W1, RCCD1, ISG20, PTPN6, ACTR2, IREB2, VWF, SYNGAP1, SRP68, ENO2, PCBP1, NBPF8, TTC33, GPC6, MESP1, ABT1, OARD1, C1R, PPP1R3G, CRNN, CDR2L, LCE4A, H2AC17, RXRB, C6orf52, PGBD1, RSAD2, TRIB2, MECOM, NEDD9, ZFR, SPRR2A, SPRR2E, GREB1, C9, APIP, IDO2, S100A11, NUDT3, SH3GL3, DHTKD1, UCN3, H3C8, NUP155, FAH, MEP1A, FARP1, RIPK1, GOLGA6C, TRIM40, RREB1, TARS2, CRABP1, AGBL1, BRIX1, LYSMD4, EVPL, CLPTM1L, S100A9, FOXJ1, MORF4L1, H2BC21, POLR1C, SNRPG, H3-3B, CAPN5, C5orf22, CUL9, PCID2, PAK1IP1, PNPLA1, PPIL1, KIN, ABCA8, NRG4, FKBP4, KCNF1, GALR2, ZSCAN12, H1-5, MIF4GD, HS6ST3, MED20, SLC39A7, CUL4A, C5orf34, GFOD1, MLF2, CPEB1, KCNK16, HBS1L, CDNF, ANKS1A, HAPLN3, COL4A2, SLC22A23, UBALD2, ISL2, GRIN2C, RPL22L1, GOLGA6A, CCDC33, TUBB2B, GPR142, CRTC2, ANKRD10, LCE3B, TRIM31, SIRT5, ADAM9, GOLPH3L, PHACTR1, SOX21, WIPI1, SKIL, ATAT1, KCNA5, XPO1, ING1, ACTL6A, MTMR12, TMC3, MDFI, CARD6, PTCRA, TNIK, FASTKD3, TM2D3, H4C4, POU4F1, ADAM30, ATN1, CREB3L4, OR10C1, ECHDC3, GKN2, ADAMTS17, H2AC16, RXFP3, HAO2, HSD3B1, PARP8, CD300LD, TPI1, CAP2, NKAPL, SPRR2D, VPS72, RASA3, VRK2, LTAP1, RICTOR, USP35, SCUBE3, ANO2, NIPBL, OAZ3, CEP68, ATXN1, OR2J2, REL, SCNN1A, CRCT1, GAB2, RPS27, S100A6, ACER3, GLP1R, RNF157, QRICH2, ARMC12, CIB2, LRTM2, UNC5CL, DEF6, CLPSL2, CYP1A1, ANKRD16, FANCE, H2AC8, SLC29A1, BMP6, CLPSL1, SCAPER, SLITRK1, H1-1, WRNIP1, RAB20, AP3B2, MOG, LRRC31, TREML4, TBC1D7, LRRIQ4, COMMD1, C6orf15, SNUPN, CEBPB, CDH9, FLOT1, PIK3CA, PLD1, NOL7, FARS2, SLC25A27, NT5C, MYCN, TSPO2, NALF1, ETV7, ETFA, LCE3A, RIOK1, PROKR1, PSORS1C2, PPCDC, MEIG1, ZNF592, PRPF18, FOXQ1, CHAMP1, COL11A2, BTBD1, RRM2, C6orf132, C2CD4D, MCM10, RPL10A, ABCA6, EEF1E1, PUS10, RORC, VARS2, PFDN6, ITGB1BP1, TSPAN3, RAD51AP1, AKAP13, PAIP1, DAB2, WDR93, PHGDH, TRIM39, CD27, MRPS11, IAH1, SMIM5, SNRNP27, PXDC1, YIPF3, PHB2, TMEM14C, USP13, CFAP141, INTS4, ITGBL1, CALML3, PGC, EXOC7, MYO15B, MEF2A, HDDC3, C12orf57, TNFRSF1A, ACBD7, OPN5, MEA1, ARID3B, KPNA2, RGL2, GABBR1, C6orf89, H3C4, SPHK1, COLEC11, SUB1, ZNF165, AP3S2, MLN, FAM219B, ANXA9, TM9SF2, PLA2G7, PRPH2, SLC9D1, STRA6, S100A5, ARRDC4, C6, CD300C, LCE1A, RNF144A, BTN3A2, OR2B6, GRB2, CD276, CDC42SE1, MEIS1, BCL11A, BTBD17, SEC62, CRTC3, CCL28, CIMAP1C, MAP2K6, DCLRE1C, KCNMB3, FAM174B, OR12D3, SERPINB9, NET1, COMMD4, DCP1B, TNFSF13B, TTC23L, S100A4, EFNB2, ZNF639, H2AC21, ENSA, C1D, IVL, H3C10, THEM5, SNX27, ULK3, ADAM2, HSPA14, FOXC1, NDUFC2, SAMD7, DNAAF10, CACNA2D4, ATPSCKMT, NPR3, CNRIP1, GRM4, LMBRD2, TARS1, ZNF184, COL4A1, MPI, RNF144B, ARMC7, H2AC7, PROZ, ITPR2, TREML2, ACTRT3, MXD1, GDPGP1, CCT4, POLG, UBE2O, GCM2, TEAD4, OTOP2, POLH, S100A8, FANCL, PROSER2, NGRN, PHF1, CLK3, LCE1B, MUC21, PTCHD4, NKD2, ATP6V1C2, PML, PIM1, KCNK5, TIMCC, SRF, BLM, ASB7, H3C6, COPS7A, TRIM38, TICRR, GDI2, ZKSCAN8, EGFLAM, S100A7A, TTBK1, POGZ, POLR1H, UBE2Q2, FNDC3B, ZNF710, KIF19, PEDS1, OR2J3, DTNBP1, HYKK, TBC1D2B, LHFPL5, DAP, RAI14, GPX5, AAMDC, KCNJ16, STK24, JTB, LCE2B, SMIM13, BNC1, FADS6, CMBL, ALDH5A1, FAM8A1, COX5A, SEC11A, ZNF697, PDZD2, DNAJC21, CD300A, RPS10, DCUN1D2, S100A10, IPO5, VPS54, C1orf54, SLC15A1, CAMK1D, TEAD3, ITIH2, LCE6A, SH2D7, RPP25, KLC4, LCE3E, SPRR2G, DNAH8, RBP5, ZNF391, PI16, SLC7A14, FBXO22, BTN2A2, NBAS, MRPS7, PSORS1C1, RNF39, KCTD21, THRSP, KIAA0319, NALCN, FAM217A, NSUN2, GDNF, NFKBIE, DENND4B, IFFO1, FGF6, PI4KB, CYP39A1, PRL, SLC35B3, FSD2, RAP2A, REG4, RPP40, BTBD9, CDYL, H2BC17, B3GNT6, FBF1, STK38, H2BC9, ADCY2, LTBR, ITGB4, CELF2, TUBAL3, DYRK4, ALPK3, VEGFA, AQP11, C1S, MDC1, CD163L1, CACNA1C, SLC39A1, LAMP1, CLPS, ADI1, ADAM32, SLC17A4, PEX5L, FLG2, GNL1, RAB1A, LRRC73, ROPN1L, GAPDH, RNASEH1, SLC2A2, DCDC2C, SERPINB6, SLC1A3, GPRC5C, MRPL47, HORMAD1, PTMS, PEX13, KCNK17, NAT9, MCL1, TBCC, SRSF2, SPRR2F, TRIM65, AKR1C4, PCSK6, FGD2, ZFAND6, EMB, AAK1, PLEKHO1, PFKFB3, MAD2L1BP, WNK1, H2BC12, CDC42EP4, BASP1, TRIO, RHNO1, PEX6, BEND7, MYC, AKR1C1, H2AC11, OR2H2, ZNF76, GDPD4, KIFC1, UGP2, ROCK2, CFAP90, LY86, MLLT11, MRPS18B, RLBP1, ID2, NOL11, VPS52, TCHH, PDE8A, TJAP1, GATAD2B, GMCL1, FOXF2, NTSR2, NUP85, CD4, CHD2, ZIC5, NRIP2, ABHD13, GABPB2, DNAJC3, SEC14L1, KLHL25, RCN2, FAM107B, PRR3, CMPK2, EMG1, PRKAR1A, CPNE5, IL7R, ACRBP, SLC12A7, DEK, PCCA, GGA3, TMEM18, BCL2A1, MYO16, GATA3, SPATS1, VCF1, SCNM1, UNC13D, MRS2, LCE1C, CPSF4L, ZMAT3, TAS2R1, USP34, RPL38, SLC26A8, SEMA6C, MDGA1, TIA1, EHBP1, AANAT, ABCA10, TASOR2, GFPT1, ECM1, OXCT1, H2AC4, FBXO48, H2AC6, SUV39H2, F7, OSMR, APH1A, BMP10, MRPS30, H2BC5, PEX11A, ADAMTS16, LEMD2, TFAP2A, ZKSCAN4, SRD5A1, ADARB2, SLC25A19, NTF3, ZFAND3, MRPL14, RPP38, MBNL2, ITPR3, PLEKHG6, FANCI, CHRNA3, KLF6, TXNDC5, SCAMP2, CPLX3, EHF, ZNF318, GKN1, OTX1, SUMO2, C2orf42, FLG, CA14, PAK1, TAPBP, MYLIP, PARP11, CDH10, TREM2, SLC16A6, SETDB1, TRIM27, KIF6, H4C7, GLO1, BIVM, PGLYRP3, GUCA1A, NUP210L, IER3, OR2B2, CLSTN3, PDHX, H4C5, ZFP57, CLIC5, PSMD4, TRERF1, TAF8, PDIA6, SLC6A3, PRC1, TUBB, WDPCP, TREML1, ACAN, ANXA4, PRPF3, CSK, ITIH5, NRN1, OR4F6, OR12D2, LIG4, SAYSD1, BNIPL, NSMCE4A, NPTN, GPR18, GUCA1B, TRIM26, FAM171A1, EDN1, ABCF1, NLGN1, LPCAT1, TULP1, FGF23, TAF1B, CD2AP, TUBGCP3, FERRY3, H1-4, LARP4B, AKR1E2, OR11A1, SLC66A3, STMND1, NCEH1, CCND2, ANXA2R, FURIN, H2AC15, SLC27A3, ATE1, KCNV2, ILRUN, DNAH5, DAOA, RFX3, SEPHS1, JARID2, ARSG, NOTCH2, H3C7, SEMA7A, PPP2R5D, STOML1, TMEM255B, RBM26, GNB4, OTOP3, MYNN, ITGA8, PPP1R18, GAS6, SLC17A1, NAALADL2, SNRPA1, GOLGA6L4, GALK1, ANP32E, GPR180, MBOAT1, DROSHA, PTPN9, UBR2, SRSF3, OLAH, CERS2, RUNX2, CTSH, MRPS18A, UGGT2, FES, TM2D2, SLITRK6, TBC1D22B, WDR46, HPCAL1, MINAR1, LMAN1L, B3GNT2, TPP2, RING1, CCDC3, POGLUT2, WHAMM, GRHL1, IDH3A, NTRK3, PLCXD3, PLEK, ZSCAN23, MROH2B, OR2J1, ST6GALNAC2, BRPF3, MED10, AGXT2, GRK1, PRMT2IP, ZSCAN16, SLC16A5, STARD5, XPO5, FOXP4, ERLN, NMT2, ERC1, CGN, FBXL14, MRPS21, MCUR1, MRPL51, PRR9, PRSS16, MTRR, HMGA1, PFKP, TAF3, SPATA16, ADAMTS12, HMGN4, AFTPH, PAPOLG, CASKIN2, CYP1A2, EIF5A2, BOLA1, KCNJ2, AEN, CD9, PPP3R1, TMEM63B, OBI1, BTN3A3, TMEM217, IRS2, CALML5, FAM20A, ASPRV1, NR2F2, NUDT5, DOCK9, H2BC14, RSPH9, TDRKH, RRP36, LCE1F, APLF, H4C11, S100A7, ARNT, INTS3, MTNAP1, RPTN, USP5, SLITRK5, TEN1, OR14J1, MFGE8, MFN1, PIP5K1A, ADAMTSL4, DAXX, SERPINB1, YWHAQ, ADPRHL1, IRX4, IL2RA, NDUFA9, RCAN2, KCTD20, HSD17B8, H4C3, RPL37, ITFG2
